Source: Rummagene, which extracts columns of genes from supplementary tables. Genes are given as human symbols even where the study used another organism, and not in the table's order.

Genes (12): ALDH1A1, ALDH1A3, BSX, CGA, GHRH, LECT2, OXT, PMCH, POMC, RPL4, SDHA, TBX3
Column: 12864_2020_6884_MOESM2_ESM.docx-0-Table_S2_Primers_and_probes_used_in_the_qPCR_analysis
Caption: SDHA as endogenous controls [54]. qPCR reagents are presented in the supplementary material (File **S2**)  Additional file 2: File S2. Primers and probes used in the qPCR analysis

Paper: PMC7376931
